Paper: PMC9065417 (part 1 of 2)
Source: Rummagene, which extracts columns of genes from supplementary tables. Genes are given as human symbols even where the study used another organism, and not in the table's order.

Column: Table_2.xlsx-Sheet2-Table_S2_cell_chat_gene_list
Caption: Click here for additional data file
Genes (57): TGFBR1 ADGRE5 CD55 ICAM1 THBS1 TNFSF13B FLT3 SELPLG ITGAX SELL ICAM2 CD47 CD69 FLT3LG PTPRC TNF ITGAL CD72 SEMA4D PLXNB2 KLRC2 CCR1 CCL5 CLEC2D LILRB1 TGFBR2 CLEC2B ITGAM CD226 GZMA KLRB1 ITGA5 BAG6 TNFRSF13B ALCAM TNFRSF1A SPN SEMA4A GRN LGALS9 SORT1 CD48 CD74 PECAM1 CD4 F2R ITGB2 INSR CD36 TNFRSF1B ITGB1 CCL3 APP TNFRSF13C IL16 NAMPT CD6

Column: Table_1.xlsx-B_cells_DEG-Table_S1_DEG_of_PBMC_subpopulation
Caption: Click here for additional data file
Genes (1299): ST6GAL1 RPL27A GRN VTI1B MYO1G TLK1 RPS4X KTN1 S100A11 OSBPL10 TGOLN2 TAF10 LMO4 YBX3 TAPT1 RPL14 STK26 PFN1 KLHL14 FAM111B TMEM238 NCKAP1L RAB31 FNBP1 CHD4 ANKRD44 PLEKHA1 ATP5MG RABEP1 MT-ND3 PARP1 PPP4R3A ZFP36L2 RNH1 NCF4 CHD9 PRCP ARL6IP5 RPS20 ITGB1 ANP32E CDV3 BTLA PDCD4 BTK KLF13 VCP SYNGR2 TAF1D COTL1 UBE2G1 LSM8 ACBD3 ZNF652 TPP1 VIRMA LARS1 SH3BP5 SELENOK THRAP3 LTA4H ZBED5 STMN3 LILRB1 GABARAPL2 CCNG2 DDX3Y VPS37B VAV3 CKAP4 TMEM154 CCDC141 HLA-DRA FXYD1 NDUFB5 RPS13 NT5C3B SLC25A29 SEL1L3 RPL19 CLN8 G3BP2 MTPN RDX CHMP7 PACSIN2 METTL21A MCRIP1 NEK6 SMCHD1 TRADD SRGN CENPC RAB30 RPL23A CHLSN FAM43A SELENOT NBEAL1 TGFB1 NDUFB8 FOSB HNRNPD DUSP1 SPPL2B SUPT16H MACF1 SNX9 CD22 ZBTB20 LRRC75A COL19A1 RPS15A ZFAND6 DUSP12 PACS1 ZKSCAN1 RPL13A HKDC1 SREBF2 SLF1 HIPK2 SELENOF EPB41L2 TPR CASP8 KMO SPCS2 GPR160 PSMB9 GTF2I GOLGA8A SESN1 RPS6 CAMK2D TCF7 H1-4 GATAD1 DDHD1 CKLF PNN KAT6B RTF2 RHAG ELOB AUTS2 SMIM14 CRIP1 IFI30 DAPP1 SSH2 PRDX6 STRBP ARL5A IFI27 STK4 CDC42EP3 B2M PTBP3 NRDC H2AZ2 ATP5MF EIF1AY HSPA4 RPL37A IGF1R SPTBN1 GOLGB1 PPP1R15A CLEC2B MPST PJA2 CD27 CEP295 THEMIS2 SNX29 RTN3 ITPR1 PTPN11 RHOQ USP18 FGD4 ITM2B SMAD3 MT-ND2 NASP CD82 HLA-DPA1 CD79A EEIG1 IGLL5 ZBTB16 GRK3 C16orf54 APPL1 BLOC1S2 RIN3 DYNLL1 JUN HERPUD1 RPL10A CORO7 PBXIP1 CD83 CAPN2 ZEB2 CD99 BRI3 IER5 PHF6 LAPTM5 SYT1 NAGK DUSP11 SOX4 RBBP6 SNX22 SCIMP PTK2 ATP5F1D C12orf57 ANTKMT SCPEP1 KRR1 TNRC6B CYRIA HNRNPR NR4A2 R3HDM2 ADARB1 BIRC3 TBC1D22A PTP4A2 MED13 PKN2 STIM2 HLA-DRB5 FCRL2 CYBB KHDRBS2 C11orf24 GAPDH SLC16A7 DTX1 MARCKS UBTF CHI3L2 SF1 CALM1 RTRAF TKT DOCK8 ANXA2 GOLGA4 GNB4 NIN ATP5F1C DUSP5 AFF3 SEC61B CCDC186 ALOX5AP TLE3 CTSH HBB TACC1 ZNF791 FCER2 RESF1 DYNLRB1 BANK1 SNX2 ZNF207 RBM26 TMPO XPO1 SIK3 MZT2A MYO1F CXXC5 PCMTD1 CD200 UBE2R2 MARF1 GPR18 CUL3 HLA-DPB1 BRAF RP9 RPL39 TERF2 VPS36 IRF2BP2 E2F5 RUBCNL SMC3 RALGPS2 RIPOR2 MRPL57 FLNA CDCA7L HCK GRB2 SLC11A1 CBX3 PTPRCAP ZFAND5 POU2AF1 CD72 HHEX CD48 SLC2A3 VPREB3 ADD1 ITGB7 PLCL2 RAPGEF1 ATP5PF CCDC50 IKZF1 TENT5C S100A10 MAGEF1 PPA1 TBC1D9 BTG2 H1-10 SH3BGRL3 RPS24 RNF139 KLF3 ATP5MC2 LNPEP ATP5ME HLA-DRB1 ARL2 HSPE1 PKM PEA15 JMJD1C CCR1 TUT4 ENC1 TASOR MAP3K8 SELENOM CCR7 RPS14 WWC3 SERBP1 SETBP1 PURA GSPT1 ATRX RPS5 LY96 CLK1 EEF1A1 SERTAD3 MORC3 TAX1BP3 ADNP SPEN PGGT1B KIAA0040 ARHGAP25 RPS28 LY6E USF3 CDK14 CREBZF ZBTB10 DENND11 JUNB RACK1 FCGR2B NOP9 MXI1 RPL28 PHACTR1 MIDN STK17A ALKBH7 ERBIN GLS RPS23 BCL7A TRIP11 ANP32A HNRNPA3 CEP350 ARL6IP1 EMP3 IL10RA ANXA4 PPDPF RERE EHBP1L1 RAD21 MT1X AKAP9 NEIL1 TFRC BSG RPS7 SOX5 IFITM2 SAMSN1 CNOT6L HLA-DQA1 CNFN PPP1R14A STAG3 ARPC2 CYFIP2 TMEM123 CCL4 CEMIP2 SRSF11 UQCR11 FCMR ATP5MJ RPS27A ANXA7 ATOSA RPS3A HSPA8 FADS3 BRD4 SAV1 METTL8 PRKD3 RALBP1 PKHD1L1 RPL15 LGALS1 PYHIN1 PLXNC1 EML4 EIF4G3 ARHGAP24 SIK1 ICE2 PTPRC NUDT4 RPS10 ZFP36 USP7 RPL13 ADGRE5 BTG1 LCOR WSB1 RPSA2 PRKX POLR2J3 BLOC1S6 GH1 KCNN4 LGMN PTP4A1 GOLGA8B ACP5 PRRC2C R3HDM4 HIGD2A ACTR2 PTPN22 CALM2 ZNF706 BOD1L1 DDAH2 FLOT1 OSBPL8 RABAC1 NIBAN3 TUBB6 CORO1B CLIP1 RABGAP1L MBD4 METRNL MOB1A S100A9 BAZ2A S100A6 PHIP ARF6 RSF1 IQGAP2 BRD7 IQSEC1 CD38 ELOF1 TMBIM4 MED13L ATXN7L3B SERPINB1 MS4A1 FNIP1 BACH2 CPNE5 PLCG2 GADD45B HIF1A CTSZ ZBTB7A ATM SMARCB1 SRSF4 DDIT4 WASF2 ATP2B1 ASH1L RPS9 CIITA RPL27 PABPN1 SIPA1L1 EPRS1 FCRLA CARMIL1 H4C3 WAPL PYCARD DOCK10 MEF2A RPL31 ITGA4 TAGAP VPS13C NIBAN1 IFT57 TSPO NRROS SFPQ RHOA U2AF1 ZNF721 BCAS2 CNTRL ATP5MK TSPAN3 AKAP13 CST7 IFI6 GYPC HLA-DQB1 ISCU SMARCA2 SESN3 FGR SKIL CLMB TRIM44 SS18L2 TNFRSF1B EIF3A SEM1 CLIC1 RPL32 KRAS MCTP2 HOPX IFI27L2 ZRANB2 RPL18A SENP6 PAK2 ARID3A PDE4B CSNK1G2 TET2 SCRN1 HVCN1 FTL ANKRD11 P2RY14 SARAF MZB1 VASP NFATC2 CD70 CBX5 ISG15 PUM3 TOX2 MBP SETD2 CUTA CCDC32 CALHM6 RPLP2 PTEN RUNX3 PDCD5 EEF1G ATP5MC3 NSMCE3 CXCR4 NLRC5 NFATC3 MICU2 SAT1 CRYBG1 RPL11 ATP6V0E1 HIP1R YPEL3 SNX6 CLSTN1 RSRP1 POU2F2 CTSA ARID4B IDI1 CREBRF CAST RPL36 MT-CO2 BCL2 DEK RPL18 SMC1A KPNA2 SAMD9 TAF15 RPL12 CREM JPT1 TNFRSF13B SMC6 MTSS1 NSA2 SERPINB6 FCHSD2 SH3BP2 IMPG1 ATP5PO ACTG1 FCRL1 PRDX1 REEP5 WAC GSTK1 RNF11 PMVK CSK TRIR NR3C1 BASP1 SERTAD1 LUC7L3 PFKL HNRNPU ITGB2 BCL11A JAZF1 AGTPBP1 RPL34 NCF1 RASGRP1 NRIP1 RAB21 TIMP1 NME3 RPL9 EPS15 CAPNS1 ECI1 DDX17 PRKDC ELOC TSPAN13 CHD3 ARL4C QKI SMIM26 TSPYL2 ATP5MGL SWAP70 CD1C CNTNAP2 USP15 SP140L JCHAIN SET RNF13 STAP1 HSPB1 COL4A4 WEE1 NR4A1 GNB1 RILPL2 BCAS4 HLA-DOB SRRM2 TGFBR2 USP8 SULF2 MAP4K4 FUT8 RPL29 PTPN12 PLP2 AGPAT5 RPS19 CXCR5 ASAH1 CREBBP ERO1B SKAP1 RGS2 PARP14 SLC75A1 RGS1 PLD4 POLR1C VSIR TFEB ARID1A TAGLN2 PPP1R12A DOCK2 FABP5 DAAM1 VIM MRPL41 RPS16 FOXO1 CAPG SEC62 URI1 PSMA2 FCRL3 DMAC1 SNN TCEA1 USP34 GSAP CYCS DDX3X ADAM28 SYT11 TMEM131L IRF2 MRPL40 RNASE6 ZFP36L1 MACROD2 ODC1 TP53I11 CCDC69 MAP4 SH3KBP1 MGAT5 KYNU TPD52 BTG3 MALT1 ZNF274 CDKN1A PPP4R3B COCH THAP12 ST3GAL1 IRAG2 BHLHE41 HMGN3 SMIM10L1 RPL26 ATP5F1E IFI44L MAP3K1 CCDC191 CDK2AP2 SETX EHD1 EAF2 ZBTB44 SPATA13 CLEC2D WASHC4 VEGFB TRIM56 MCOLN2 ZNF107 IDS FAU ATP5PD FCRL5 ZBTB38 RPL35A WDFY4 SMC5 NKG7 ANTXR2 TXN FOS CD63 MPC1 CD69 TP53INP1 TWF2 NICOL1 H3-3B NABP1 UBE2H RPS18 KLF10 SRSF10 EXOSC6 RPS11 AHNAK CMTM6 TLK2 MIGA1 ETS1 TUT7 MT-ND4 SERPINB8 ATXN1 HBA2 PDE7A LSP1 ATP1A1 NBDY PRDM2 PRP4K TOB2 RIF1 PDIA3 AIDA ACAP2 RPS17 PTPN6 SNU13 KMT2C KIF3B MRPS6 ANK3 TCF4 ZNF331 ATP5PB KPNB1 RPS21 SELL MATR3 RIC3 DSP OGDH RPL36A RPS29 TCL1A RPS27 COBLL1 CR1 RPL21 CYTH4 TFEC B4GALT1 KLF2 FTH1 ZDHHC21 TEX9 MYLIP LDHB MT-ND6 RPL17 PRRC2B TSPAN33 H2BC12 RPSA PAPOLA AFF1 H2AZ1 CHML CTCF SATB1 TCF3 ANKAR PLEKHG1 UHRF2 TRIM38 CYSLTR1 PIKFYVE TES EIF5 PPP1R14B HLA-B TOX RPS15 IFITM1 CDKN1B RB1 XRCC5 SELENOH STMP1 HYCC1 LBH SIPA1L3 OFD1 TUBB SND1 PTGES3 C1QBP IL1B CHD8 ATP10D TMF1 YPEL5 ATP5MC1 PLEKHO1 C1orf162 GNAI2 PNRC2 FOXN3 HECTD4 ATP6V0D1 KAT6A ATP5IF1 IFI44 TTC14 YY1 ARPP19 EPB41 CDKN2D PSAP CBFA2T3 MTDH MCRIP2 BDP1 SIT1 NDUFA13 PCSK7 NIPBL RPL7 TNIP2 PTRHD1 HLA-C H2AC20 FOXP1 CDK13 CD84 TXNIP OGA BACE2 CSNK1G3 SERPINB9 TAMALIN PUM1 LAPTM4A ADAP1 PDIA6 PIAS1 TENT5A ATP5F1B TOMM20 STAG2 RCN2 MICAL3 PPP1R18 DMXL1 TLE5 MAP2K2 CHCHD10 GPR183 RPL41 SNRPN HP1BP3 NAA38 TCF25 MBNL1 PTPN18 IFRD1 ZFC3H1 MNDA CMTM3 SP100 NCK2 LYST FAM107B SEC22B SNX5 SLC38A11 CD55 MS4A7 GEN1 ARL4D STK10 UBE2J1 RHOC ID3 DGKD ADK HNRNPH1 ZCCHC7 FYB1 PLPP5 ALDOA UVRAG MPHOSPH8 ANXA5 H1-3 RPL5 INTS6 PTMA BATF GFOD1 SACS GPX1 C12orf42 UTRN NCR3 ATP5F1A ZNF92 ACIN1 PRKCB FAAP20 LRRK2 EIF1 TPI1 APLP2 CSGALNACT1 G0S2 UBE2I MT2A SF3B6 SFT2D2 YTHDC1 RPS12 TRAF5 SMAP2 SELENOW TNFRSF13C MKNK2 AP3B1 EVI2A TMEM131 MCL1 RPL6 H1-2 SLAMF6 FNBP4 TOP1 CD79B CHD7 ZMAT1 TRAK2 CEP170 TMSB4X REX1BD RPL8 SINHCAF PLEKHA2 BRK1 KAT2A MAP4K1 UBE2B CD164 SRPRA SBDS RPS6KA3 MTERF4 CD74 MAP7D3 GNAS DYNLT1 ARHGAP45 CYBA RPS3 GABARAP KANSL1 GCNT1 CYBC1 TRAF3IP3 SPIB AIM2 CD24 TTN NGFR RPS2 AGO2 MCUB PLEK MT-CO1 MYH9 SHISAL2A RAB29 GDI2 PAX5 SNRNP200 TSC22D3 EEA1 RBM38 RPLP1 RBM33 ZBTB32 MYCBP2 DBI NUMA1 KCNG1 INPP5D JARID2 DDX42 TBC1D1 KDM5A SECISBP2L TOP2B NUCLEOLIN RPS4Y1 POLR2L CTDNEP1 MDM4 IL4R STX7 VNN2 IER2 FAM76B OAS1 AKT2 IGFLR1 MIS18BP1 TNFAIP8 USP6NL RPL38 MX2 ATF7IP PAG1 ANKRD13A ORAI1 CFLAR ROCK1 MEF2C NUCKS1 RPL30 PABPC4 HLA-A IKZF3 SRSF8 TMSB10 CD86 ABCB4 SP140 LARP1 PAWR HCST OPTN EZR PGLS PTPRA PLAC8 PTPN7 UBC FMR1 RHOB SERF2 BTN3A2 PCDH9 IQGAP1 MYO9B PREX1 PHF3 RPS8 CFAP97 CYB561A3 RC3H1 NFKBIZ NOP53 ACTB CCDC167 ANKRD12 CD81 PLIN2 REL NCOA7 STK17B HLA-DMB OTUD1 CEBPZOS DDX27 OST4 RPL35 LPP ZNF318 ST3GAL5 MDFIC CIB1 PTPN1 BUD23 PTK2B ORAI2 TESC DDX24 TRIM22 RBM25 BPTF CD52 SCAF11 MT-ATP8 CD40 ARID4A PCF11 RAB5IF GCC2 USF2 RPL37 YME1L1 HAGHL PRDX2 YWHAH MIA2 BCL2A1 SYK HLA-DOA MT-CO3 LITAF S100A8 EIF4A1 CCND3 ITGAX SSPN LYPLAL1 GRK2 GAS7 HMGA1 ARID1B SUB1 MBD2 USP12 NCOA3 POLD4 SOD1 AFF4 CDC40 METTL26 TIAL1 SEC11C PTPN2 CD68 RB1CC1 SMARCA5 EIF4B TLN1 CD19 SUZ12 NDUFAF8 FAM133B SORL1 UBE2N CYTIP UPF2 MSN VOPP1 DDX6 PIP4K2A RPS25 NSD3 AMD1 EIF4E COPS9 OAZ1 MYDGF FAM3C RPL3 XAF1 DUSP2 RAB11FIP1 CBLB ARPC5L SLC38A1 RPL10 KRTCAP2 JUND BLK NOL8 DBNL RASA2 GPR137B TMEM150A DOK3 GSTP1 KMT2A NPEPPS LYN CTSC PIK3IP1 SNX8 MX1 ZNF292 ITSN2 PDCD6IP RCSD1 IFIT3 SLC12A6 TLR10 TOR3A HNRNPH3

Column: Table_1.xlsx-B_cells_DEG-Unnamed_7
Caption: Click here for additional data file
Genes (1284): RPL37 HMGA1 SKIL WWC3 ARL6IP1 SCIMP RSRP1 CBX3 LYN DSP SORL1 TOP2B HLA-DQA1 S100A8 IL1B LRRC75A RPS29 ZNF721 OTUD1 SLC2A3 TRIM22 MDFIC SCRN1 UBE2B ACIN1 TET2 CSK XRCC5 CST7 USF3 EEF1G FAM76B FUT8 TRADD TRIP11 EHD1 DYNLL1 VCP BTLA PHACTR1 G3BP2 HERPUD1 EIF5 ENC1 CRYBG1 SUZ12 VTI1B STAG3 ARF6 SELENOT HLA-DRB5 CCDC32 ARID1A BSG RIF1 PLCL2 RPSA2 BRAF RABAC1 RPS3 THEMIS2 TMBIM4 METTL8 MCRIP2 HLA-DPB1 RPL10A FNBP4 TENT5A CALHM6 EEF1A1 POLR2L PRKDC BAZ2A METRNL MYH9 POLR2J3 RSF1 YPEL5 TCF4 PLEKHO1 MBD4 ARL6IP5 RCN2 JUNB CYTH4 ERBIN H3-3B FAAP20 MT2A RHOB FAM43A BLOC1S2 NUMA1 UBE2R2 NEK6 DDX17 KYNU LRRK2 AKAP9 ELOF1 PEA15 VOPP1 GNB4 ITGB2 RNH1 GNAS TCF25 TRIR IQGAP1 MRPL41 CYBA TGFBR2 PPP1R18 VAV3 GTF2I HLA-DRA CD84 SNX2 SESN3 TSC22D3 RPL18 HLA-DOB GPR18 BOD1L1 NSD3 CYRIA PTPN6 SP140L MT-ND6 ATP5F1A GOLGA8A SERBP1 CDC40 PSMA2 SFPQ HCST MCOLN2 CDC42EP3 CIB1 FOS KAT6B FTH1 PBXIP1 ANXA2 TRAF3IP3 IL4R PPP1R12A YWHAH BCL11A CHD9 PPA1 MPHOSPH8 BCAS2 OGA HCK TPR PRDX2 ELOC SNX22 GSPT1 CBX5 ADAP1 ZKSCAN1 ATXN1 PIP4K2A CHML NFATC2 SERTAD1 RPSA FCRL3 IGLL5 RAB5IF SRPRA GRK3 ITGB7 EPB41L2 RPS27A MTDH DEK SP140 IQGAP2 RPL12 RPL6 CTDNEP1 IRF2 UVRAG MYDGF ATM MCL1 MPC1 P2RY14 RGS1 LDHB RAB11FIP1 ELOB CTSA CDCA7L PUM1 PTP4A2 CYTIP RPS7 KRAS CD40 STK26 PKN2 YME1L1 HYCC1 BIRC3 ZNF331 MCTP2 SRSF4 VPREB3 CCDC141 NCKAP1L ACTR2 ZCCHC7 ANTKMT RESF1 CHLSN PKM CD22 GSAP EHBP1L1 PTRHD1 ATP5MK OGDH CCDC69 AGTPBP1 KLHL14 ATP5F1E MT-CO1 TRIM56 SHISAL2A RPS11 JUND SLC16A7 PTPRA SMIM14 BRK1 ETS1 DDX3Y RIC3 PTGES3 GNB1 MTSS1 RIN3 RHOQ PAPOLA ITM2B KDM5A CXCR5 CAMK2D CORO7 RPS27 CYBB ATP5MF TMSB4X CLN8 NR4A1 ZNF107 S100A6 MEF2A MRPL40 TES PCSK7 MBNL1 WEE1 LILRB1 CDKN2D IFITM2 TPI1 KPNB1 CEMIP2 SELENOK RPL13 RHOA CORO1B COTL1 ARID3A APLP2 LY6E MATR3 JAZF1 CYSLTR1 TFEB PLEKHA1 IRF2BP2 TNFAIP8 RNF11 PPP1R15A TNRC6B TENT5C RPS28 SUPT16H NUCLEOLIN TKT G0S2 TGOLN2 HLA-DPA1 MALT1 STK10 PPP4R3B BACE2 SOX5 TRIM44 AGO2 CCNG2 B2M KIAA0040 TAF15 PIK3IP1 PCDH9 VPS37B HNRNPR RPL34 CEBPZOS SENP6 UQCR11 RPLP1 HLA-DOA SCAF11 LYPLAL1 ATP5F1B ZFP36L1 PLP2 BRI3 NBEAL1 YPEL3 NCF4 MBD2 NRIP1 GRB2 GABARAP GRK2 SLC75A1 RPL17 DDX24 ADGRE5 HSPE1 ZNF652 KPNA2 CASP8 ARL4D PLAC8 GADD45B EAF2 RPL21 CD164 TCF7 CD70 TP53INP1 HLA-A PRRC2B ZNF791 CPNE5 BLK CUL3 IFI27L2 PPP1R14A IFIT3 EIF4E BHLHE41 DGKD TAF10 FMR1 ZNF706 RASA2 UBE2G1 MNDA ISCU TCF3 PLXNC1 TAMALIN DDX42 RPS15A SBDS PRKD3 HMGN3 SEC61B ITGB1 PPDPF H1-3 CFLAR BCAS4 JUN TNFRSF1B VNN2 DOCK8 RPL13A ARL4C RPL28 STAP1 DAPP1 SLC25A29 UPF2 DMAC1 ATP10D URI1 PJA2 MYLIP CD74 TFEC SULF2 OAS1 PPP1R14B BTG2 HLA-C MEF2C GCNT1 CD99 KLF3 EPB41 RALGPS2 AMD1 PAK2 ANK3 FOXN3 CIITA CD79B SERTAD3 CD63 CD79A MAGEF1 CNFN ARHGAP24 WSB1 TERF2 SELENOM SLC11A1 USF2 MYO1F TTN CHMP7 SMCHD1 NR3C1 PRKCB SETBP1 KLF10 VSIR PIAS1 SLC12A6 NCR3 PDE7A PLD4 EMP3 PTMA HLA-B HNRNPA3 LCOR NLRC5 RNASE6 SACS IL10RA BCL2A1 BTG1 SPTBN1 PHF3 DENND11 MAP7D3 PLIN2 CD1C FNIP1 USP7 ARHGAP45 HIP1R MIDN IRAG2 SINHCAF LGMN MIA2 CRIP1 SMARCB1 CD82 METTL21A NDUFA13 PRDX1 FADS3 RUNX3 RPL31 MAP4K1 MT-ND4 RAB29 SMC1A CD38 HIPK2 DYNLRB1 BACH2 CTSH HSPA4 FCRL2 WDFY4 CLIP1 ROCK1 ZRANB2 DDAH2 RCSD1 MIGA1 DAAM1 ABCB4 TCL1A MBP BDP1 LAPTM5 C16orf54 BTN3A2 COL19A1 TBC1D9 ADAM28 MT-CO3 SELL NPEPPS ZFP36L2 SAMD9 CHCHD10 CREM RUBCNL THRAP3 ASAH1 ARHGAP25 ADARB1 SNX6 IFI30 NSMCE3 SIK1 RPS25 MS4A7 RPL3 COCH TIMP1 UTRN GOLGA8B CD24 KRR1 HOPX NICOL1 HNRNPH3 NCK2 VPS36 SAV1 SMARCA2 PTPN18 CD68 PRCP ZFP36 MTERF4 HNRNPH1 TNFRSF13B SESN1 PUM3 OFD1 IKZF1 PLEK ATP5MG HVCN1 NBDY GAS7 TEX9 NEIL1 FAM107B MPST RPS6 FOXP1 PTPN22 CHD8 LARS1 HBB WASF2 CREBZF GRN H4C3 TMEM123 RPS19 SAMSN1 GYPC RPLP2 SEL1L3 KAT2A NOL8 RP9 CREBRF NIBAN3 ZFAND6 SEM1 DUSP5 CTSC TAGLN2 DOCK2 SERF2 LMO4 IER5 CREBBP ANKRD13A CAPN2 RAD21 PFKL ID3 MED13L RPS14 GPX1 RPL7 HLA-DQB1 CALM2 ZBTB20 STK4 ATP5IF1 FNBP1 MYO9B FAU LPP H2BC12 MAP2K2 ATP5F1D HAGHL IFT57 TSPAN13 E2F5 UBE2N RBM33 MSN CEP295 CCR7 TLR10 UBC PTEN BRD4 CCDC167 RPL36 UBE2I MIS18BP1 ANP32A PTPN2 ALOX5AP TWF2 RPS24 UBE2H USP15 RIPOR2 MTPN HLA-DMB MZB1 PABPN1 C1QBP H2AC20 SAT1 LBH IDS SMAP2 RPL9 TUBB6 PHIP GSTK1 RPL27 RPL8 CBLB KCNG1 ZNF92 CD86 BATF EIF1 CCDC50 PKHD1L1 ATP5PF FCRL5 RPL5 PSMB9 MACROD2 EIF4A1 CLEC2D ORAI2 RDX ARID1B TIAL1 EPRS1 ATP5F1C PRKX CYBC1 CYCS PTK2 SYT11 SELENOH MZT2A RPL14 JCHAIN TLK2 STK17B ANKRD11 MYO1G SNX29 SNU13 CALM1 C12orf42 SMC6 CAPG PRDX6 YBX3 MT-ND3 C11orf24 RBM25 DUSP2 DMXL1 CD27 STMN3 PTPRC ZNF207 PDCD4 RASGRP1 KCNN4 CARMIL1 RPS13 RACK1 YTHDC1 JPT1 LTA4H MT-CO2 TASOR CNTNAP2 MKNK2 BTG3 FABP5 RTN3 WAC SYNGR2 CHD3 FLOT1 KTN1 ARL2 TXNIP CEP170 CD83 CR1 REEP5 ARID4B RC3H1 AUTS2 UBE2J1 CAST SWAP70 MACF1 RB1CC1 TMEM131L VEGFB TBC1D1 SP100 CD69 PABPC4 SERPINB8 RGS2 CCDC186 NRDC HSPB1 RPS23 TTC14 ATP1A1 SEC62 PMVK GFOD1 RAPGEF1 ODC1 RABGAP1L SNX9 H1-10 NFATC3 SF3B6 DTX1 ORAI1 ITGA4 R3HDM2 ATP5PB AKT2 KMT2A SNX5 SF1 GABARAPL2 RERE PARP1 JARID2 CHD4 PACS1 SRSF8 ATP5MC1 LNPEP MAP3K1 PDCD5 KIF3B SEC22B OST4 NFKBIZ DOK3 COBLL1 RNF139 MARCKS ANTXR2 CXCR4 HIGD2A IFRD1 FXYD1 CD55 SELENOF FCRLA CD200 SRSF10 PACSIN2 SET AGPAT5 USP8 LSP1 NIN SETD2 NCOA3 CCDC191 CUTA SERPINB9 GPR160 ZMAT1 MDM4 RPL19 AFF4 MED13 CTSZ ITPR1 DBNL ANKRD12 CCL4 REL SERPINB1 RNF13 MT-ND2 PNRC2 SELENOW SRSF11 FCMR ATOSA H1-4 PAG1 METTL26 HNRNPU CLK1 INTS6 RPL18A TMF1 RTF2 SOD1 HBA2 S100A9 C12orf57 TFRC PYCARD MAP4K4 MICU2 TOB2 ANXA5 GCC2 BCL7A TESC AIDA NCF1 SLF1 TPP1 QKI SMC5 HIF1A CYFIP2 RPL29 TRAK2 SRRM2 SMAD3 PURA UHRF2 MXI1 KAT6A FCGR2B SSPN PAWR SUB1 GPR183 TSPO CYB561A3 PCF11 USP34 ANKRD44 PTK2B NIBAN1 ADD1 S100A11 ARL5A GATAD1 DDX3X VIM NUDT4 CHD7 AP3B1 CEP350 ATF7IP APPL1 B4GALT1 PGGT1B RPL37A SLC38A11 TLE5 BLOC1S6 ATP6V0E1 ZFAND5 DDX6 BANK1 NAGK CD72 RPS20 IQSEC1 AIM2 TBC1D22A TRAF5 EZR ANKAR CNOT6L FOSB SNN JMJD1C RPS12 ZBTB38 SH3BP5 RPS3A CSNK1G2 RPS4Y1 ANXA7 TCEA1 H2AZ1 PDE4B MGAT5 COL4A4 CBFA2T3 MORC3 KMT2C TNIP2 IFI6 ANP32E PREX1 TACC1 POU2F2 BCL2 PDIA6 RPL15 TOMM20 SATB1 CDK2AP2 STX7 PDCD6IP XPO1 ARPP19 DDHD1 HECTD4 ATP5PO RPL36A TOX2 PTP4A1 VPS13C CDKN1A TAX1BP3 SYT1 CLSTN1 RPS10 SND1 RILPL2 EXOSC6 NDUFB5 IFI27 RPS8 STAG2 RBBP6 NASP DDX27 CMTM3 DOCK10 ST3GAL1 S100A10 MT1X FAM3C SLAMF6 SPPL2B NIPBL STMP1 GLS SETX PRDM2 GOLGB1 RPL30 PHF6 CHI3L2 IFI44L SNX8 LGALS1 H1-2 SARAF SPATA13 UBTF ZBTB44 TSPAN33 PTBP3 U2AF1 H2AZ2 RABEP1 RPL23A POLD4 FYB1 TMPO MOB1A RPS9 ECI1 NDUFAF8 FOXO1 RPL35 EML4 ATP6V0D1 SNRPN CSNK1G3 STRBP MICAL3 TOR3A ARID4A LUC7L3 USP12 NSA2 LAPTM4A CAPNS1 HSPA8 ATP5MC2 PLCG2 ACP5 TSPAN3 CD19 GEN1 FAM133B HHEX CD52 USP6NL SNRNP200 MAP4 HP1BP3 BASP1 RAB30 ZBED5 ALDOA NME3 ZBTB7A SPIB NUCKS1 HLA-DRB1 RPS5 CDKN1B HNRNPD RPS6KA3 CD48 PRP4K SPCS2 SH3BP2 TUT7 POU2AF1 MS4A1 RPS16 TP53I11 PTPRCAP EIF3A ATP2B1 KLF2 SLC38A1 VIRMA PLEKHA2 CKLF FCHSD2 FCRL1 SIPA1L1 ATP5PD RHOC VASP REX1BD ARPC2 TLN1 CLIC1 NR4A2 KHDRBS2 RAB31 OAZ1 RB1 ISG15 EIF1AY SS18L2 TAGAP ALKBH7 ACTB ATP5MJ PARP14 ANXA4 BRD7 MCRIP1 CFAP97 PNN FTL CDK13 RPL10 EVI2A TLK1 ZBTB16 SH3BGRL3 ST6GAL1 SERPINB6 NRROS GOLGA4 PTPN7 C1orf162 ZNF318 SMIM26 TLE3 IFITM1 SMARCA5 IDI1 SSH2 CTCF DBI AKAP13 MCUB SMC3 ACBD3 ATRX PSAP ATP5ME NOP53 TMSB10 LYST RPS18 RPS4X ZNF292 SECISBP2L TMEM131 PCMTD1 IFI44 CD81 PRRC2C KMO ACTG1 KLF13 FGR ZNF274 TSPYL2 SIT1 RPL26 CXXC5 TRIM38 ZBTB10 POLR1C IGFLR1 NKG7 ERO1B ACAP2 RPS15 LY96 SCPEP1 SEC11C MARF1 NCOA7 GNAI2 ZDHHC21 RAB21 SFT2D2 PTPN12 RPS2 ARPC5L PAX5 EIF4G3 GSTP1 RPS17 MRPL57 XAF1 TAF1D TXN TMEM154 TAPT1 MX1 RTRAF RBM26 SIK3 STK17A DUSP1 ITSN2 RALBP1 R3HDM4 LARP1 SOX4 CLMB MRPS6 FGD4 CKAP4 FLNA ATXN7L3B IKZF3 PFN1 PGLS FCER2 OSBPL8 MYCBP2 MX2 TGFB1 LITAF DYNLT1 GAPDH WAPL SH3KBP1 YY1 PTPN1 ASH1L KRTCAP2 NAA38 ZEB2 TPD52 TUBB RPL27A ZFC3H1 SYK IER2 ADNP EIF4B MT-ATP8 TNFRSF13C EEIG1 STIM2 RPL35A CLEC2B NABP1 FAM111B CENPC USP18 ZBTB32 PDIA3 RPL11 DDIT4 SRGN WASHC4 ST3GAL5 TOP1 CSGALNACT1 PLPP5 TUT4 SREBF2 PLEKHG1 RPL39 CDK14 MAP3K8 SPEN TMEM238 RPL32 SMIM10L1 PIKFYVE SIPA1L3 AFF3 PPP4R3A BUD23 NDUFB8 TOX ADK INPP5D CMTM6 RPL38 CDV3 AFF1 EPS15 KANSL1 RPL41 THAP12 GPR137B ICE2 ITGAX CCND3 OPTN NT5C3B PYHIN1 CNTRL BPTF ATP5MC3 EEA1 AHNAK OSBPL10 GDI2 RBM38 SKAP1 COPS9 LSM8

Column: Table_1.xlsx-monocytes_DEG-Table_S1_DEG_of_PBMC_subpopulation
Caption: Click here for additional data file
Genes (884): AHR C1orf54 H1-4 ZNF467 HIP1 IRF1 ADAM28 EPHB6 SIGLEC1 VNN2 IL18 HLA-DRB5 PSME2 HERC5 DUSP11 OLR1 IRAG2 CES1 ID1 TAGLN MBOAT7 ICAM1 RAP1B ATP6V0B ITLN1 TYMP LMNA TLR5 CTSH NINJ1 MYADM PPBP ARHGAP18 H1-3 RPL3 ORAI2 SGK1 FCGR3B H4C3 MAPKAPK2 SAMD9L AP2S1 ZDHHC1 HBA2 IDH2 SIGLEC14 EGR2 IFIT2 RRAS CKS1B CFD CREG1 IFI35 FCN1 IMPA2 PLAC8 NMI PLXDC2 IER5L ANKRD22 CEBPD PPP1R15A RRBP1 BHLHE40 STAT1 RNH1 KCTD12 BLVRB SLC1A3 SH2B2 CD300C TALDO1 SIGLEC11 NFKBID HLA-DQA1 S100A12 TRIB1 CD300A XAF1 HES1 SYNE1 EREG ACTG1 RNASE2 TSPAN33 LIPA VEGFA IRAK3 TMSB4X LILRB2 ATP1B1 CLEC4F FOS ANXA4 SYNGR1 CCL3L1 OSM PIM3 CYB561A3 CAPNS1 RBP7 TBXAS1 TESC PSMA4 ARHGAP24 USP18 TCOF1 MAP3K8 HRH2 RHOC G0S2 CMPK2 FOSB RPL13 ADAP2 TNFRSF8 ZC2HC1A EIF2AK2 HIF1A TNFSF10 CHST2 LILRB4 CSTA CYRIA SYNGR2 DUSP22 PADI4 FKBP1A LYPD2 IL6 MAPKAPK3 AOAH SLC43A2 AHNAK LGALS1 THBD ISG20 TRPM2 CD68 SLC7A5 RAB31 TLR8 CAPZA2 HERPUD1 PLAAT4 VCL IFNGR2 PLEK2 H3-3A CSF1R AK2 CD52 KLF2 FBP1 EGR1 ANXA2 SH2D1B H1-10 RTN1 NR4A2 HES4 NRIP1 PLK3 TUBB4B RPS26 IL4I1 HBEGF IL1R2 CDKN1A CPM MYOF AGTRAP SLC40A1 PTCH2 CACNA2D3 DDX3Y SDC4 KCNE3 PTP4A3 CD302 PRDM11 IFIT3 TCF4 ISG15 PLSCR1 BCL3 DMXL2 KYNU CD79B HLA-DMB CCL4 TNFAIP2 C1QB PKM PYGL TPM1 CXCL10 MFSD1 EVI2A CSTB SIGLEC10 FLNA APOBEC3G EMP3 MACROH2A1 TGFB1 ARL5B TMEM176A ARL4C GRINA UBE2L6 EEF1B2 CD55 NLRP3 RNASE11 ZG16B TAMALIN RNF213 TMT1A CCR1 P2RX1 PILRA CCL14 RSAD2 CCL20 GLRX2 C3AR1 DCAF12 EMILIN2 CR1 CNIH4 MAF PTGER4 PELI1 SELL S100B IL17RA NCOA4 S100A8 RAB13 CLEC12A BRI3 CCL3 PLXNC1 OGFRL1 TMA16 ATP6V1B2 PLEK FCGR1A PLD4 AP1S2 GSTP1 CCR2 C1QA RPS27L FGD4 NABP1 DNAAF11 SLC25A37 SOX4 GK5 PLP2 RPS12 H2BC21 PRDX1 RNF144B LMO2 HBA1 UBE2J1 TNFRSF1A LY96 MYC C12orf57 B4GALT1 TLE5 CYP27A1 DNAAF1 SNX18 LRG1 EPB41L3 CYP4F22 TUBB1 ADM TAGLN2 ATG3 TCF7L2 ADORA3 ACRBP MARCO FCGR2B VIM IQGAP1 TUBB ZNF703 RABGAP1L TCN2 BTG1 SDC2 CYBA UTF1 PLD3 CTSD DYNLL1 COXFA4L3 APOBEC3A MNDA PLAAT3 PTX3 PPM1N ADK CRTAP UBE2D1 PDK4 IL3RA SLC11A1 CKAP4 CCL4L2 EVL CD14 RAB11FIP1 MT1X LRRFIP1 ITGAM CAPG HCST F5 CKB RILPL2 NFKBIA TFEC CDA PGD IFI27 SLFN5 SAMD4A MT-CO1 THBS1 MARCKS IGFBP7 CD82 PTAFR LTA4H HLA-DQB1 EAF2 JUN IL13RA1 IER2 ANPEP S100P DUSP1 ANKRD28 NRG1 BCL6 VAMP5 FCGR3A PIM2 IFI30 ABCC3 HDAC9 PARP14 CLEC4D LYZ CLEC10A PRDX4 DPYD MCL1 ZFAND5 GSTO1 MFSD2A ITGAX BATF3 NRROS RBBP8 LILRB1 PPIF IL4R ITGB2 LAP3 SLC8A1 SAP30 MIS18BP1 CXCL16 LTB PIK3R1 SUB1 FPR2 TUBA1A SLC2A3 MSR1 KCNA5 HLA-DQA2 COTL1 SECTM1 TNFAIP6 ITGA1 RNASE1 VMO1 FLT3 ETS2 NEURL1 L1TD1 CTSA HAVCR2 PRPF40A TREM1 GABARAP RELT CASP1 TNFAIP3 RNASE6 IRF7 PFKFB3 OAZ1 LGALS9 CD40 MIDN HSPA1A TUBA1B ADISSP CUX1 GNGT2 ZDHHC11 OAZ2 SLC31A2 DAPP1 TSC22D3 MARCKSL1 CEBPB HSBP1 MX1 PLBD1 S1PR3 ATP1B3 KLF6 CLIC1 CD99 TCIRG1 NAIP VNN1 ADA MCOLN1 ITGA4 CAST KNOP1 ATF3 IFI44 IRS2 CTSC ALDH2 PIK3AP1 TMEM167A S100A9 IFT57 LRRK2 ARID5B RTN3 HCAR2 S100A6 GIMAP7 TSPO UNC119 ASGR2 SASH1 HSPB1 MAP3K7CL MT-ND1 VCAN CDK2AP1 LIMS1 CD93 CDK6 RPS18 SCPEP1 ZNF331 IFT25 EHD1 STEAP4 SERPINB9 HCK PPP2R5C H1-2 DUSP2 ZNF503 RNASET2 CXCR4 PDE4B FKBP4 PHACTR2 DST PLIN2 LRRC25 CD163 NAMPT BIRC3 TIMP1 BST2 TPPP3 SULT1A1 RALB KCNJ2 RGS19 TFRC MS4A4A ALOX5AP SPN PTPRE MGST1 H1-0 VASP IFITM1 GNAQ IFITM2 PLA2G7 ABCA1 MS4A6A PTPN12 FMNL2 LCP1 LY6E C2 ACP2 GPR155 FSCN1 CD86 METRNL RESF1 ANXA11 CEBPA SDCBP MTMR11 PRR5L IL7R RPS4Y1 EPSTI1 LILRA5 CLEC4A LITAF LDHB PGLYRP2 NAAA CLEC4E HMOX1 PRELID1 GBP4 STX11 SAMHD1 ZBTB16 IL1B MGLL NFKBIZ PLAUR LYN ICAM4 RETN RASGEF1B RHOG TMEM170B MX2 PDXK CCDC50 PROK2 SCGB3A1 XBP1 NAGK FGL2 SEMA4A RPSA UTRN SNX3 CMSS1 ENHO RRP12 RPS5 FAM110A IL32 DOK2 SLAMF7 TLR2 INSIG1 SH2B3 FES BAZ2B C9orf72 MAFB LST1 AQP9 GBP1 SNN CD44 PTGES PPT1 CD3D RNF19B TLR4 DOCK5 SFTPD MT2A UBE2E2 TNFRSF1B CITED2 MYD88 NUDT16 TNNT1 DOP1B FRMD4B LY86 FFAR2 LPCAT2 ZC3H12A VSTM1 CXCL2 CIITA JDP2 TMSB10 APP TXNIP LYL1 GRN OASL CIMAP1B MTSS1 EGR3 SNX2 IDH3A LRRC56 GBP2 KDM6B S100A10 TSPO2 NFKB2 LRP1 FAM13A SQLE CXXC5 CST3 LMNB1 CD300E IFIT1 CPPED1 TPM4 CD36 CALML4 ANXA1 BLVRA PID1 VSIG4 DDIT4 CYSLTR1 TMEM107 SEC11C IER3 CDC42EP3 C19orf38 SAMSN1 HPSE SMPDL3A SLC1A5 SIRPA ACTN1 PLK2 MPEG1 APOBEC3C IL6ST CLN8 CDK12 OAS2 TXN CYP1B1 PHACTR1 CHN2 HCAR3 NRGN TMEM176B GLIPR1 FOSL2 CDKN1C GLRX PIM1 PMAIP1 RGCC HLA-DPB1 ZFP36L1 HBB HLA-DRB1 BID BCL11A CALR AREG UNC93B1 MBD2 CALM1 CREB5 SSPN GCH1 ACSL1 TNNI2 MTHFD2 IQGAP2 S100A4 CNPY3 NEXN P2RY13 TMEM91 POU2F2 SH3BGRL3 CCDC170 ARID3A HMGB2 REL SKIL KLF10 CTDSPL STXBP2 GCA OAS3 HIGD1A DSC2 PPP1R17 IFNGR1 MAFF CEACAM4 RGS2 SIGLEC9 MCTP1 CD1D ASGR1 IFIH1 EVI2B PRDM1 TIFA BCL2A1 CLIC2 ITGB1 CX3CR1 CAMK1 SRGN OAS1 ADAM19 BTG2 MGST2 SKAP2 CEACAM3 SGMS2 CRISPLD2 SCIMP RIPK2 P2RY1 SLC7A7 FBXL5 ARPC1B CMTM6 DRAM1 IL1RN DUSP5 STK17A LILRA1 ELL2 PARP9 PTPN6 MS4A7 BCAT1 DUSP21 NCF1 ARRB1 C5AR1 CDH23 IER5 ATP6V0D1 QPCT ALDH1A1 GNS NOTCH4 CCL5 CD37 CD83 FKBP5 EZH2 NPM1 LGALS3BP TNFSF13B FGD2 DDAH2 PSTPIP2 PHF19 PTGS2 GPR183 PLCG2 NUP214 SLC2A6 SYK C1orf56 CTSL FPR1 IFI44L PRDM12 BST1 CORO1B EPS8 GBP5 MXD1 SWAP70 S100A11 CLEC5A JAK2 ABI3 KCNMA1 IFITM3 TMEM8B SOCS3 IFI6 ASAH1 BACH1 FCER1G SPECC1 RAB10 NPC2 CALM2 GASK1B ID2 SOD2 ZBTB38 BTK JUNB ALOX15B ZFHX3 PTGIR GADD45A CSF3R NR4A1 RHOQ CXCL3 GAPDH NKG7 LPAR6 HLA-DPA1 FCAR MEGF9 GADD45B CBFA2T3 SERPING1 CASP5 CENPE DUSP23 GAS7 TNF SLC25A5 RUNX3 SERPINB2 SLC24A4 PARVB F13A1 RHOB ARL4A IVNS1ABP CD300LF ENTPD1 EZR EIF1AY PTGER2 THEMIS2 GCC2 GLUL ZFP36L2 VMP1 BASP1 MPP1 OTUD1 C1QC SMC2 TOB1 GPBAR1 C1orf162 ATP2B1 ZFP36 WARS1 STX7 HSPA6 E2F1 KCNK6 LGALS2 YWHAH ARHGAP26 FTL RPH3A

Column: Table_1.xlsx-monocytes_DEG-Unnamed_7
Caption: Click here for additional data file
Genes (858): PGLYRP2 RRP12 IFI44 CCL5 IGFBP7 GPR183 PSME2 FCN1 CXCR4 CX3CR1 FOSL2 TLR2 HPSE SAMHD1 SLC1A5 HERC5 ACP2 RPSA CCDC170 SQLE CLEC4D CSTA DSC2 PPP1R17 BHLHE40 BLVRB CD40 ADISSP TCIRG1 TMEM8B PMAIP1 P2RY13 HBA2 DDX3Y CD302 CD37 RELT SAMD9L CAST NAAA PRDX4 PLIN2 GBP5 OASL TMA16 SCGB3A1 FSCN1 CDK12 EGR2 MT1X H1-4 RPL3 RGS2 IFI44L PIK3R1 RPH3A SFTPD TNF CD82 PHF19 HES1 TOB1 UNC119 BTK SCPEP1 IFIT2 HAVCR2 ARL5B ARPC1B CYP27A1 OLR1 CD79B H1-0 SULT1A1 JUN RHOQ COXFA4L3 TSPO PTAFR OAZ2 CSF3R APOBEC3C CLEC4E SIGLEC1 MT-ND1 DUSP1 SYNGR1 KCNE3 LYZ IER5L CCR1 PILRA LGALS3BP IRAK3 ATP1B3 C1QA IRF1 GADD45B FBXL5 RPS4Y1 PDE4B QPCT PLXDC2 KNOP1 GAS7 HLA-DMB C3AR1 PLXNC1 TNFAIP2 IL1B AREG ADA NUP214 MTMR11 RHOG PLK3 DCAF12 EVI2A SLC1A3 STK17A ATP6V0D1 CD68 EREG RUNX3 FGD2 SLC24A4 CEACAM3 IQGAP1 TNFSF13B FCGR2B BRI3 PROK2 SIRPA RNH1 UNC93B1 SYNGR2 CAPNS1 CMTM6 CSF1R SOCS3 ELL2 ZFAND5 MX2 GADD45A MSR1 RNASE6 IFIH1 EAF2 VEGFA TGFB1 CCDC50 BCL11A FPR2 FAM13A NAGK RBP7 APOBEC3G YWHAH INSIG1 VSTM1 STX7 SLC8A1 CXCL10 CALM1 FLNA IL1RN SLC31A2 CTSA HIF1A ID1 MAPKAPK3 BID TLR5 ZFHX3 SH3BGRL3 AP2S1 RAB13 CD52 ZBTB16 TESC BST2 H1-10 C9orf72 TUBA1A MAF ICAM1 SNN GCC2 CTSH LYN RTN3 FLT3 ICAM4 AOAH SIGLEC14 TCOF1 PTGS2 IL17RA GRINA HIGD1A GPBAR1 SAMD4A LIPA LTA4H CLN8 MYD88 HMGB2 TIMP1 C1orf56 RHOB IFITM1 CNIH4 IRF7 CREG1 TBXAS1 MFSD1 CAPG ZFP36 FCGR3A SYK NFKB2 S100A11 DPYD FCER1G ADM FCGR3B RTN1 ZFP36L2 AGTRAP C19orf38 PHACTR1 RPS27L HLA-DQA1 CD163 GLUL CD300E E2F1 FMNL2 THBD CD93 DST CLIC2 MT2A ITGA4 IL4I1 SDCBP LMNA XAF1 IL4R ATP6V0B RNASET2 LRRFIP1 PTPN12 SLC11A1 IDH3A CORO1B ARID5B MBOAT7 AP1S2 NR4A1 BLVRA RSAD2 MAPKAPK2 SERPINB2 CALM2 ZFP36L1 LY6E KYNU FES CD99 PADI4 MTSS1 CMPK2 NR4A2 ACSL1 ANPEP ISG20 IFI6 TNNT1 SAP30 BST1 GAPDH CCL4 ZNF331 RNF213 HSPA6 RASGEF1B TXN PTPRE S100P MX1 CD55 PIM3 JDP2 IFI30 NFKBIA P2RY1 CD1D GSTO1 HBB S1PR3 DNAAF1 MCL1 MFSD2A LTB PRR5L LILRB1 IQGAP2 RETN F5 PDXK PTGIR CDKN1C FCAR CXCL2 PIM2 PPIF THEMIS2 ALDH1A1 CEACAM4 PPT1 PLCG2 ARHGAP24 LMNB1 PELI1 MTHFD2 HBEGF CLEC12A RPS5 LILRB2 ITGAM RPS18 FAM110A PARP14 TFRC ITGB1 AHR ABCC3 ARHGAP18 C5AR1 PPM1N MEGF9 NABP1 ALDH2 RRAS NLRP3 ANXA1 COTL1 ITLN1 C1orf54 NEXN USP18 IL13RA1 CALR LILRB4 LAP3 FGD4 GCH1 PLBD1 IFIT1 TAMALIN KCNK6 H4C3 SERPING1 PLAC8 CITED2 EPSTI1 SIGLEC9 FPR1 ADAM19 H1-2 NEURL1 MACROH2A1 CCL20 HBA1 MNDA PKM PDK4 GBP4 DUSP5 CR1 ANXA4 ARHGAP26 DAPP1 CDKN1A SCIMP IER2 BAZ2B CYP4F22 ACTG1 TMEM167A NCOA4 LPAR6 STEAP4 TSC22D3 THBS1 HDAC9 PLK2 RGCC MGST2 NKG7 GIMAP7 KLF2 BCL2A1 EIF1AY PTPN6 SH2B2 CKAP4 PLD4 TMEM91 TMT1A TNNI2 DUSP2 TLR8 SLC7A7 MYOF RIPK2 ATP1B1 CHN2 ATF3 ARL4C BTG1 LGALS2 LILRA1 DOCK5 RRBP1 PLAAT4 S100A10 SLC2A3 ANKRD22 HMOX1 C1QC NPM1 TRIB1 EPS8 TNFAIP3 MYADM CDA BCL3 FCGR1A PLAUR ITGA1 HCAR3 CASP5 LILRA5 NAMPT FTL CNPY3 SLC40A1 CTSL EEF1B2 ADORA3 PRELID1 MGST1 UBE2J1 ENTPD1 G0S2 B4GALT1 GCA ASGR2 S100A9 IL7R TLR4 CTSC NRROS NCF1 TNFRSF1A UTF1 PLA2G7 MAP3K8 DRAM1 TUBA1B MT-CO1 CLEC4F LGALS9 STAT1 PARP9 RESF1 CD83 PTGER2 CD36 CTSD CDH23 MARCO UBE2E2 STX11 SIGLEC10 VAMP5 CIITA CDK2AP1 PTGES TPM4 GNGT2 ADAM28 LRP1 CD3D LRRK2 SMC2 GRN ZG16B DYNLL1 AQP9 GSTP1 CUX1 CYRIA SH2D1B EZH2 DOK2 DDAH2 CREB5 EGR3 PTCH2 PLEK OAZ1 LITAF LRG1 MS4A4A GK5 CD14 HLA-DQB1 GBP1 HLA-DPB1 SEMA4A ADK CCL4L2 RAB10 DDIT4 ZNF703 PLP2 EVI2B VNN1 PYGL CES1 HLA-DRB5 ANKRD28 IMPA2 CKS1B XBP1 NPC2 CST3 ASGR1 KCNJ2 FGL2 FOS GASK1B HLA-DRB1 CMSS1 NRGN ACRBP CYB561A3 TREM1 SGK1 ITGAX HERPUD1 SELL ZNF503 PTGER4 IVNS1ABP F13A1 FFAR2 TMEM176A EHD1 CEBPA ENHO OGFRL1 SLC25A37 REL IL6ST TYMP IFT57 RNF144B EPHB6 PPP1R15A PSMA4 ANXA2 LGALS1 LMO2 TLE5 MAFF IER5 RILPL2 ALOX15B SNX18 KCTD12 RNASE1 TNFRSF8 PPP2R5C PLD3 EZR CPM RABGAP1L CD300LF RAP1B POU2F2 GLRX H1-3 LDHB LCP1 SLC25A5 WARS1 SLC7A5 EIF2AK2 BCAT1 ALOX5AP CD300A JUNB VMP1 MS4A6A ASAH1 SLFN5 PIK3AP1 GBP2 RPS26 C1orf162 GABARAP LYPD2 TPM1 S100B CYSLTR1 NMI VNN2 NFKBIZ SGMS2 HSPA1A CFD HES4 MARCKSL1 C1QB PGD S100A4 CTDSPL SMPDL3A HRH2 HSPB1 RPL13 UBE2D1 TCF4 MIDN IFITM3 ARID3A NFKBID PRDM1 ID2 CD44 CLEC4A DOP1B RHOC TALDO1 TCN2 CEBPD CHST2 CCR2 SKAP2 CAPZA2 PHACTR2 TPPP3 FRMD4B VASP CCL3 CXXC5 ORAI2 EMILIN2 PRDX1 VCL CKB GLIPR1 CXCL3 CLEC5A SNX3 H2BC21 KCNMA1 IL1R2 MARCKS ETS2 OAS2 TFEC CRTAP OAS3 SPN CCL3L1 BIRC3 VMO1 IFITM2 UTRN DMXL2 CRISPLD2 LY96 HIP1 JAK2 ITGB2 CD86 PSTPIP2 CIMAP1B HCAR2 ARL4A SH2B3 PARVB SLC2A6 LST1 ATP6V1B2 NUDT16 SLAMF7 ATP2B1 NRG1 IRAG2 ZDHHC1 ARRB1 IER3 PFKFB3 LRRC25 HLA-DPA1 PLAAT3 FKBP1A PLSCR1 SUB1 SKIL TIFA TMEM176B NAIP ABCA1 OAS1 PPBP TUBB KDM6B CXCL16 IDH2 FOSB TNFSF10 SLC43A2 MCTP1 VIM MPP1 TAGLN SERPINB9 ZNF467 CAMK1 BATF3 RALB TNFRSF1B MCOLN1 BACH1 RNF19B CLIC1 EVL CDC42EP3 SWAP70 MPEG1 SECTM1 IL32 RAB11FIP1 CACNA2D3 LPCAT2 MAP3K7CL CENPE IRS2 AHNAK SAMSN1 LY86 OTUD1 LYL1 FBP1 SYNE1 CEBPB SPECC1 TUBB4B P2RX1 EMP3 STXBP2 BTG2 BASP1 NRIP1 METRNL SRGN MGLL RAB31 IFI27 FKBP5 S100A12 C2 MS4A7 IFNGR2 NINJ1 RBBP8 MAFB RGS19 HCST ACTN1 APP MBD2 MYC SOD2 UBE2L6 ATG3 IL6 PIM1 CYBA MIS18BP1 IL3RA TSPAN33 ABI3 S100A8 TAGLN2 ZC2HC1A TNFAIP6 HLA-DQA2 KLF10 CPPED1 SDC4 BCL6 CDK6 PID1 VSIG4 CYP1B1 TMSB4X OSM HSBP1 EGR1 TCF7L2 TMEM170B ISG15 LIMS1 TXNIP IFI35 VCAN PTX3 GNAQ SOX4 ADAP2 IFIT3 CASP1 PTP4A3 H3-3A TMSB10 KLF6 SASH1 L1TD1 CALML4 GPR155 C12orf57 HCK TMEM107 SNX2 NOTCH4 ZC3H12A S100A6 SEC11C CBFA2T3 IFNGR1 GNS CSTB RNASE2 RPS12 MXD1 CD300C CLEC10A IL18 APOBEC3A EPB41L3
